Paper: PMC7554151
Source: Rummagene, which extracts columns of genes from supplementary tables. Genes are given as human symbols even where the study used another organism, and not in the table's order.

Column: v1.xml-Table_1-Target
Genes (14): BARD1, GLS2, GOLPH3, ITCH, KLF9, MZF1, NTRK2, PIM1, PPP1R10, RAD51, SNAI2, TERT, YAP1, ZC3H12A
